Paper: PMC9913716
Source: Rummagene, which extracts columns of genes from supplementary tables. Genes are given as human symbols even where the study used another organism, and not in the table's order.

Column: cancers-15-00852.nxml--Interleukin
Caption: MDSCs [70]. A comprehensive summary of how different interleukins affect cancer has been collated (**Table 2**)  Interleukins and cancerIL-1IL-2IL-3IL-4IL-5IL-6IL-7IL-8IL-9IL-10IL-11IL-12IL-13IL-14IL-15IL-16IL-17IL-18IL-19IL-20IL-21IL-22IL-23IL-24IL-26IL-27IL-28IL-30IL-31IL-32IL-33IL-34IL-35IL-36IL-37IL-38
Genes (21): IL34, IL7, IL17A, IL15, IL18, IL5, IL2, IL10, IL4, IL9, IL38, IL11, IL26, IL37, IL1B, IL27, IL22, IL3, IL6, IL13, IL31
